Gene lists read by software from the paper's tables and supplementary files (Rummagene). Names were converted to human gene symbols, whatever the organism studied; row order is not kept.

Genes (34): ATF3 CCL2 CCN2 CHPT1 COL3A1 CST3 CTSB CXCL12 DCN DUSP1 DUSP6 EGR1 FOS FOSB HLA-DPA1 JUNB JUND KLC1 LUM PLA2G7 PLAAT3 PLAT PLOD2 PNOC PRELP SELENOP SERPINE1 SERPING1 SMARCA4 SPARC TIMP3 TMEM176A TMEM176B ZFP36
Column: ol-18-06-5995.nxml--Gene
Caption: edges was obtained (Fig. 4A). The degree of each node was calculated using CentiScaPe (**Table I**)  Characteristics of genes identified from protein-protein interaction networkFOSJUNBDUSP1EGR1FOSBSERPINE1SPARCTIMP3JUNDSEPP1SERPING1ZFP36ATF3COL3A1DCNCCL2LUMCTGFCXCL12CTSBHLA-DPA1CHPT1PLA2G7PLA2G16SMARCA4CST3KLC1PNOCTMEM176ATMEM176BPRELPDUSP6PLOD2PLAT

Paper: PMC6865084
